Paper: PMC10218105
Gene lists read by software from the paper's tables and supplementary files (Rummagene). Names were converted to human gene symbols, whatever the organism studied; row order is not kept.

Column: genes-14-01009.nxml--Human_Orthologue
Caption: kin-10, ego-2, bar-1, pps-1, exos-9, cdc-37, and cul-1, which were selected for further study (**Table 1**)  A description of the eight-gene validation subsetOGDHCSNK2BPTPN23CTNNB1PAPSS1EXOSC9CDC37CUL1
Genes (8): CDC37 CSNK2B CTNNB1 CUL1 EXOSC9 OGDH PAPSS1 PTPN23
